Paper: PMC10077504
Source: Rummagene, which extracts columns of genes from supplementary tables. Genes are given as human symbols even where the study used another organism, and not in the table's order.

Column: supplementary_table_1_ddac275.xlsx-Sheet1-Unnamed_1
Caption: panels—Cardiovascular II, Cardiovascular III and Metabolism—were measured using Olink’s proximity extension assay (PEA) technology (**Supplementary Material, Table S1**)  Click here for additional data file
Genes (248): ACE2, ACP6, ADAMTS13, ADGRE2, ADGRG2, ADM, AGRP, AHCY, ALCAM, ALDH1A1, AMBP, ANGPT2, ANGPTL1, ANGPTL7, ANPEP, ANXA11, ANXA4, APEX1, APLP1, ARG1, AXL, AZU1, BAG6, BMP6, BOC, CA13, CA5A, CANT1, CASP3, CCDC80, CCL15, CCL16, CCL17, CCL2, CCL24, CCL3, CD163, CD164, CD1C, CD2AP, CD4, CD40LG, CD79B, CD84, CD93, CDH2, CDH5, CDHR5, CEACAM8, CHI3L1, CHIT1, CHRDL2, CLEC5A, CLMP, CLSTN2, CLUL1, CNTN1, COL1A1, COMT, CPA1, CPB1, CRKL, CSTB, CTRC, CTSD, CTSH, CTSL, CTSO, CTSZ, CXCL1, CXCL16, DAB2, DCN, DDC, DECR1, DIABLO, DKK1, DLK1, DPP7, EGFR, ENO2, ENPP7, ENTPD5, EPCAM, EPHB4, F11R, FABP2, FABP4, FAM3C, FAS, FBP1, FCRL1, FGF21, FGF23, FKBP4, GAL, GDF15, GDF2, GHRL, GLO1, GLRX, GRAP2, GRN, HAO1, HAVCR1, HBEGF, HDGF, HSPG2, ICAM2, IDUA, IGFBP1, IGFBP2, IGFBP7, IGFBPL1, IKBKG, IL16, IL17D, IL17RA, IL18, IL18BP, IL27, IL2RA, IL36R, IL4R, IL6, IL6R, ITGB1BP2, ITGB2, ITGB7, KITLG, KLK10, KLK6, KYAT1, LEP, LGALS3, LGALS4, LILRA5, LPL, LRIG1, LRP11, LTBR, MARCO, MB, MCFD2, MEP1B, MEPE, MERTK, METRNL, MMP12, MMP2, MMP3, MMP7, MMP9, MPO, NADK, NECTIN2, NOMO1, NOTCH3, NPDC1, NPPB, NPTXR, NQO2, OLR1, PAG1, PAPPA, PARP1, PCSK9, PDCD1LG2, PECAM1, PGF, PGLYRP1, PI3, PIGR, PILRB, PLAT, PLAUR, PON3, PPP1R2, PRELP, PRSS27, PRSS8, PRTN3, PTX3, QDPR, RARRES2, REG4, REN, RETN, RNASE3, ROR1, RTN4R, S100P, SCGB3A2, SDC4, SELE, SELP, SELPLG, SEMA3F, SERPINA12, SERPINB6, SERPINB8, SIGLEC7, SIRPA, SLAMF7, SNAP23, SOD2, SORT1, SOST, SPON1, SPON2, SPP1, SRC, SSC4D, STK4, SUMF2, TEK, TF, TFF2, TFF3, TFPI, TGM2, THBS2, THOP1, THPO, TIMP4, TINAGL1, TNFRSF10A, TNFRSF10B, TNFRSF10C, TNFRSF11A, TNFRSF11B, TNFRSF13B, TNFRSF14, TNFRSF1A, TNFRSF1B, TNFSF13B, TRAP, TREML2, TSHB, TXNDC5, TYMP, TYRO3, USP8, VCAN, VEGFD, VSIG2, VWF, XCL1

Column: supplementary_table_1_ddac275.xlsx-Sheet1-Unnamed_2
Genes (272): ACE2, ACP5, ACP6, ADAMTS13, ADGRE2, ADGRG2, ADM, AGER, AGRP, AHCY, ALCAM, ALDH1A1, AMBP, ANGPT1, ANGPT2, ANGPTL1, ANGPTL7, ANPEP, ANXA11, ANXA4, APEX1, APLP1, ARG1, AXL, AZU1, BAG6, BLMH, BMP6, BOC, CA13, CA5A, CANT1, CASP3, CBLIF, CCDC80, CCL15, CCL16, CCL17, CCL2, CCL24, CCL3, CD163, CD164, CD1C, CD2AP, CD4, CD40LG, CD79B, CD84, CD93, CDH2, CDH5, CDHR5, CEACAM8, CHI3L1, CHIT1, CHRDL2, CLEC5A, CLMP, CLSTN2, CLUL1, CNTN1, COL1A1, COMT, CPA1, CPB1, CRKL, CSTB, CTRC, CTSD, CTSH, CTSL, CTSO, CTSZ, CXCL1, CXCL16, DAB2, DCN, DDC, DECR1, DIABLO, DKK1, DLK1, DPP7, EGFR, ENO2, ENPP7, ENTPD5, EPCAM, EPHB4, F11R, F2R, F3, FABP2, FABP4, FABP6, FAM3C, FAS, FBP1, FCGR2B, FCRL1, FGF21, FGF23, FKBP4, FST, GAL, GDF15, GDF2, GH1, GHRL, GLO1, GLRX, GRAP2, GRN, HAO1, HAVCR1, HBEGF, HDGF, HMOX1, HSPB1, HSPG2, ICAM2, IDUA, IGFBP1, IGFBP2, IGFBP7, IGFBPL1, IKBKG, IL16, IL17D, IL17RA, IL18, IL18BP, IL1R1, IL1R2, IL1RN, IL27, IL2RA, IL33R, IL36R, IL4R, IL6, IL6R, ITGB1BP2, ITGB2, ITGB7, KITLG, KLK10, KLK6, KYAT1, LDLR, LEP, LGALS3, LGALS4, LGALS9, LILRA5, LPL, LRIG1, LRP11, LTBR, MARCO, MB, MCFD2, MEP1B, MEPE, MERTK, METRNL, MMP12, MMP2, MMP3, MMP7, MMP9, MPO, NADK, NECTIN2, NOMO1, NOTCH3, NPDC1, NPPB, NPTXR, NQO2, OLR1, OSCAR, PAG1, PAPPA, PARP1, PCSK9, PDCD1LG2, PDGFA, PDGFB, PECAM1, PGF, PGLYRP1, PI3, PIGR, PILRB, PLAT, PLAU, PLAUR, PON3, PPP1R2, PRELP, PRSS27, PRSS8, PRTN3, PTX3, QDPR, RARRES2, REG4, REN, RETN, RNASE3, ROR1, RTN4R, S100P, SCGB3A2, SDC4, SELE, SELP, SELPLG, SEMA3F, SERPINA12, SERPINB6, SERPINB8, SERPINE1, SFTPD, SIGLEC7, SIRPA, SLAMF7, SNAP23, SORT1, SOST, SPON1, SPON2, SPP1, SRC, SSC4D, STK4, SUMF2, TEK, TFF2, TFF3, TFPI, TFRC, TGM2, THBD, THBS2, THOP1, THPO, TIMP4, TINAGL1, TNFRSF10A, TNFRSF10B, TNFRSF10C, TNFRSF11A, TNFRSF11B, TNFRSF13B, TNFRSF14, TNFRSF1A, TNFRSF1B, TNFSF13B, TREML2, TSHB, TXNDC5, TYMP, TYRO3, USP8, VCAN, VEGFD, VSIG2, VWF, XCL1

Column: supplementary_table_1_ddac275.xlsx-Sheet1-Unnamed_3
Genes (272): ACE2, ACP5, ACP6, ADAMTS13, ADGRE2, ADGRG2, ADM, AGER, AGRP, AHCY, ALCAM, ALDH1A1, AMBP, ANGPT1, ANGPT2, ANGPTL1, ANGPTL7, ANPEP, ANXA11, ANXA4, APEX1, APLP1, ARG1, AXL, AZU1, BAG6, BLMH, BMP6, BOC, CA13, CA5A, CANT1, CASP3, CCDC80, CCL15, CCL16, CCL17, CCL2, CCL24, CCL3, CD163, CD164, CD1C, CD2AP, CD4, CD40LG, CD79B, CD84, CD93, CDH2, CDH5, CDHR5, CEACAM8, CHI3L1, CHIT1, CHRDL2, CLEC5A, CLMP, CLSTN2, CLUL1, CNTN1, COL1A1, COMT, CPA1, CPB1, CRKL, CSTB, CTRC, CTSD, CTSH, CTSL, CTSO, CTSZ, CXCL1, CXCL16, DAB2, DCN, DDC, DECR1, DIABLO, DKK1, DLK1, DPP7, EGFR, ENO2, ENPP7, ENTPD5, EPCAM, EPHB4, F11R, F2R, F3, FABP2, FABP4, FABP6, FAM3C, FAS, FBP1, FCGR2B, FCRL1, FGF21, FGF23, FKBP4, FST, GAL, GDF15, GDF2, GH1, GHRL, GLO1, GLRX, GRAP2, GRN, HAO1, HAVCR1, HBEGF, HDGF, HMOX1, HSPB1, HSPG2, ICAM2, IDUA, IGFBP1, IGFBP2, IGFBP7, IGFBPL1, IKBKG, IL16, IL17D, IL17RA, IL18, IL18BP, IL1R1, IL1R2, IL1RN, IL27, IL2RA, IL33R, IL36R, IL4R, IL6, IL6R, ITGB1BP2, ITGB2, ITGB7, KITLG, KLK10, KLK6, KYAT1, LDLR, LEP, LGALS3, LGALS4, LGALS9, LILRA5, LPL, LRIG1, LRP11, LTBR, MARCO, MB, MCFD2, MEP1B, MEPE, MERTK, METRNL, MMP12, MMP2, MMP3, MMP7, MMP9, MPO, NADK, NECTIN2, NOMO1, NOTCH3, NPDC1, NPPB, NPTXR, NQO2, OLR1, OSCAR, PAG1, PAPPA, PARP1, PCSK9, PDCD1LG2, PDGFA, PDGFB, PECAM1, PGF, PGLYRP1, PI3, PIGR, PILRB, PLAT, PLAU, PLAUR, PON3, PPP1R2, PRELP, PRSS27, PRSS8, PRTN3, PTX3, QDPR, RARRES2, REG4, REN, RETN, RNASE3, ROR1, RTN4R, S100P, SCGB3A2, SDC4, SELE, SELP, SELPLG, SEMA3F, SERPINA12, SERPINB6, SERPINB8, SERPINE1, SFTPD, SIGLEC7, SIRPA, SLAMF7, SNAP23, SOD2, SORT1, SOST, SPON1, SPON2, SPP1, SRC, SSC4D, STK4, SUMF2, TEK, TFF2, TFF3, TFPI, TFRC, TGM2, THBD, THBS2, THOP1, THPO, TIMP4, TINAGL1, TNFRSF10A, TNFRSF10B, TNFRSF10C, TNFRSF11A, TNFRSF11B, TNFRSF13B, TNFRSF14, TNFRSF1A, TNFRSF1B, TNFSF13B, TREML2, TSHB, TXNDC5, TYMP, TYRO3, USP8, VCAN, VEGFD, VSIG2, VWF, XCL1

Column: supplementary_table_1_ddac275.xlsx-Sheet1-Unnamed_5
Genes (232): ACE2, ACP6, ADAMTS13, ADGRE2, ADGRG2, ADM, AGRP, AHCY, ALCAM, ALDH1A1, AMBP, ANGPT1, ANGPT2, ANGPTL1, ANGPTL7, ANPEP, ANXA11, ANXA4, APEX1, APLP1, ARG1, AXL, AZU1, BAG6, CA13, CA5A, CANT1, CASP3, CCDC80, CCL15, CCL16, CCL17, CCL2, CCL24, CCL3, CD163, CD164, CD1C, CD2AP, CD4, CD40LG, CD79B, CD84, CD93, CDH2, CDH5, CDHR5, CEACAM8, CHI3L1, CHIT1, CHRDL2, CLEC5A, CLMP, CLSTN2, CLUL1, CNTN1, COL1A1, COMT, CPA1, CPB1, CRKL, CSTB, CTRC, CTSD, CTSH, CTSL, CTSO, CTSZ, CXCL1, CXCL16, DAB2, DCN, DDC, DECR1, DIABLO, DLK1, DPP7, EGFR, ENO2, ENPP7, ENTPD5, EPHB4, FABP2, FABP4, FAM3C, FAS, FBP1, FCRL1, FKBP4, GAL, GDF15, GHRL, GLO1, GLRX, GRAP2, GRN, HAO1, HAVCR1, HDGF, HMOX1, HSPG2, ICAM2, IDUA, IGFBP1, IGFBP7, IGFBPL1, IKBKG, IL16, IL17D, IL17RA, IL18, IL1R1, IL1R2, IL1RN, IL27, IL36R, IL4R, IL6, IL6R, ITGB1BP2, ITGB2, ITGB7, KITLG, KLK10, KLK6, KYAT1, LEP, LILRA5, LPL, LRIG1, LRP11, LTBR, MARCO, MB, MCFD2, MEP1B, MEPE, MERTK, METRNL, MMP12, MMP2, MMP3, MMP7, MMP9, MPO, NADK, NECTIN2, NOMO1, NPDC1, NPPB, NPTXR, NQO2, PAG1, PAPPA, PARP1, PCSK9, PDCD1LG2, PECAM1, PGF, PGLYRP1, PI3, PILRB, PLAUR, PON3, PPP1R2, PRELP, PRSS27, PRTN3, PTX3, QDPR, RARRES2, REG4, REN, RETN, RNASE3, ROR1, RTN4R, S100P, SCGB3A2, SDC4, SELE, SELP, SELPLG, SEMA3F, SERPINA12, SERPINB6, SERPINB8, SFTPD, SIGLEC7, SLAMF7, SNAP23, SOD2, SORT1, SOST, SPON1, SPON2, SPP1, SRC, SSC4D, STK4, SUMF2, TEK, TF, TFF2, TFF3, TFPI, TGM2, THBS2, THOP1, THPO, TIMP4, TINAGL1, TNFRSF10A, TNFRSF10B, TNFRSF10C, TNFRSF11A, TNFRSF11B, TNFRSF13B, TNFRSF14, TNFRSF1A, TNFRSF1B, TNFSF13B, TREML2, TRRAP, TSHB, TXNDC5, TYMP, TYRO3, USP8, VCAN, VEGFD, VSIG2

Column: supplementary_table_4_ddac275.xlsx-Sheet1-Unnamed_1; supplementary_table_9_ddac275.xlsx-Sheet1-Supplementary_Table_9_Sex_heterogeneity_analysis_for_371_conditionally-independent_pQTLs_using_GWAMA; supplementary_table_2_ddac275.xlsx-Sheet1-Unnamed_1
Caption: of our discovery cohorts by at least 2.25-fold (Table 1; Supplementary Material, Fig. S2; **Supplementary Material, Table S4**)  Click here for additional data file
Genes (163): ACE2, ACP6, ADAMTS13, ADGRE2, AGRP, AMBP, ANGPTL1, ANGPTL7, ANPEP, APEX1, APLP1, AXL, AZU1, BMP6, CA5A, CASP3, CCDC80, CCL15, CCL16, CCL17, CCL2, CCL24, CCL3, CD163, CD164, CD1C, CD2AP, CD4, CD93, CDH5, CDHR5, CEACAM8, CHI3L1, CHIT1, CHRDL2, CLEC5A, CLMP, CLSTN2, CLUL1, CNTN1, CPA1, CPB1, CSTB, CTRC, CTSD, CTSH, CTSO, CTSZ, CXCL1, CXCL16, DDC, DLK1, DPP7, ENO2, ENPP7, ENTPD5, EPCAM, EPHB4, FABP2, FAS, FCRL1, FGF21, GAL, GDF2, GLO1, GRN, HAVCR1, HBEGF, HSPG2, ICAM2, IGFBP7, IGFBPL1, IL16, IL17D, IL17RA, IL18, IL27, IL2RA, IL36R, IL4R, IL6R, ITGB7, KITLG, KLK10, KYAT1, LGALS3, LGALS4, LILRA5, LPL, LRIG1, LRP11, LTBR, MARCO, MCFD2, MEP1B, MEPE, MERTK, METRNL, MMP12, MMP2, MMP3, MMP7, MPO, NECTIN2, NOMO1, NPTXR, PAPPA, PCSK9, PDCD1LG2, PECAM1, PGF, PI3, PIGR, PILRB, PON3, PRELP, PRSS27, PRTN3, QDPR, RARRES2, RETN, RNASE3, ROR1, RTN4R, SDC4, SELE, SELP, SELPLG, SERPINA12, SERPINB6, SERPINB8, SIGLEC7, SIRPA, SLAMF7, SORT1, SOST, SPON1, SPON2, SSC4D, SUMF2, TEK, TFPI, THBS2, THOP1, THPO, TIMP4, TNFRSF10A, TNFRSF10B, TNFRSF10C, TNFRSF11A, TNFRSF11B, TNFRSF13B, TNFRSF14, TNFSF13B, TRAP, TREML2, TXNDC5, TYMP, TYRO3, VCAN, VSIG2, VWF, XCL1

Column: supplementary_table_14_ddac275.xlsx-study-A_unique_free-text_label_for_each_genome-wide_association_study_in_the_publication
Caption: Click here for additional data file
Genes (231): ACE2, ACP6, ADAMTS13, ADGRE2, ADGRG2, AGRP, ALCAM, ALDH1A1, AMBP, ANGPT1, ANGPT2, ANGPTL1, ANGPTL7, ANPEP, APEX1, APLP1, ARG1, AXL, AZU1, BAG6, BMP6, BOC, CA13, CA5A, CANT1, CASP3, CCDC80, CCL15, CCL16, CCL17, CCL2, CCL24, CCL3, CD163, CD164, CD1C, CD2AP, CD4, CD40LG, CD79B, CD84, CD93, CDH2, CDH5, CDHR5, CEACAM8, CHI3L1, CHIT1, CHRDL2, CLEC5A, CLMP, CLSTN2, CLUL1, CNTN1, COL1A1, CPA1, CPB1, CRKL, CSTB, CTRC, CTSD, CTSH, CTSL, CTSO, CTSZ, CXCL1, CXCL16, DCN, DECR1, DKK1, DLK1, DPP7, EGFR, ENO2, ENPP7, ENTPD5, EPCAM, EPHB4, F11R, FABP2, FABP4, FAM3C, FAS, FBP1, FCRL1, FGF21, FGF23, FKBP4, GAL, GDF15, GDF2, GLO1, GRN, HAO1, HAVCR1, HBEGF, HSPG2, ICAM2, IDUA, IGFBP1, IGFBP2, IGFBP7, IGFBPL1, IKBKG, IL16, IL17D, IL17RA, IL18, IL18BP, IL27, IL2RA, IL36R, IL4R, IL6, IL6R, ITGB2, ITGB7, KITLG, KLK10, KLK6, KYAT1, LEP, LGALS3, LGALS4, LILRA5, LPL, LRIG1, LRP11, LTBR, MARCO, MB, MCFD2, MEP1B, MEPE, MERTK, METRNL, MMP12, MMP2, MMP3, MMP7, MMP9, MPO, NADK, NECTIN2, NOMO1, NOTCH3, NPDC1, NPTXR, OLR1, PAG1, PAPPA, PARP1, PCSK9, PDCD1LG2, PECAM1, PGF, PGLYRP1, PI3, PIGR, PILRB, PLAT, PLAUR, PON3, PPP1R2, PRELP, PRSS27, PRSS8, PRTN3, PTX3, QDPR, RARRES2, REG4, REN, RETN, RNASE3, ROR1, RTN4R, SCGB3A2, SDC4, SELE, SELP, SELPLG, SEMA3F, SERPINA12, SERPINB6, SERPINB8, SIGLEC7, SIRPA, SLAMF7, SOD2, SORT1, SOST, SPON1, SPON2, SPP1, SRC, SSC4D, STK4, SUMF2, TEK, TF, TFF2, TFF3, TFPI, TGM2, THBS2, THOP1, THPO, TIMP4, TINAGL1, TNFRSF10A, TNFRSF10B, TNFRSF10C, TNFRSF11A, TNFRSF11B, TNFRSF13B, TNFRSF14, TNFRSF1A, TNFRSF1B, TNFSF13B, TRAP, TREML2, TSHB, TXNDC5, TYMP, TYRO3, VCAN, VEGFD, VSIG2, VWF, XCL1

Column: supplementary_table_5_ddac275.xlsx-B-Unnamed_5; supplementary_table_5_ddac275.xlsx-B-Unnamed_6; supplementary_table_5_ddac275.xlsx-B-Unnamed_20
Caption: drifted up 95-fold in Pomak is predicted to be deleterious by SIFT and PolyPhen-2 (**Supplementary Material, Table S5**)  Click here for additional data file
Genes (14): APLP1, ATF7, C1orf174, CALN1, CD1C, COL4A3, DFFB, KIRREL2, MMP2, NPHS1, TPI1, UBA6, USP5, ZBTB43

Column: supplementary_table_11_ddac275.xlsx-cis-Unnamed_1
Caption: eQTLs for at least one gene in their vicinity (±1 Mb), in any tissue (**Supplementary Material, Table S11**)  Click here for additional data file
Genes (115): ACP6, ADAMTS13, ADGRE2, AGRP, AMBP, ANGPTL1, ANGPTL7, APEX1, AXL, CA5A, CASP3, CCL17, CCL24, CD164, CD1C, CD2AP, CD4, CDH5, CDHR5, CHI3L1, CHIT1, CHRDL2, CLEC5A, CLMP, CLSTN2, CLUL1, CNTN1, CTRC, CTSD, CTSH, CXCL1, CXCL16, DLK1, DPP7, ENO2, ENPP7, ENTPD5, FABP2, FAS, FCRL1, FGF21, GLO1, GRN, HAVCR1, IGFBP7, IGFBPL1, IL16, IL17D, IL17RA, IL18, IL2RA, IL36R, IL4R, IL6R, ITGB7, KLK10, LGALS3, LILRA5, LPL, LRIG1, LRP11, LTBR, MARCO, MCFD2, MEP1B, MERTK, MMP3, MMP7, NOMO1, NPTXR, PCSK9, PDCD1LG2, PGF, PI3, PILRB, PON3, PRELP, PRSS27, PRTN3, QDPR, RARRES2, RETN, RNASE3, ROR1, RTN4R, SDC4, SELP, SELPLG, SERPINA12, SERPINB6, SERPINB8, SIGLEC7, SIRPA, SLAMF7, SORT1, SPON2, SSC4D, SUMF2, TEK, TFPI, THOP1, TIMP4, TNFRSF10A, TNFRSF10B, TNFRSF10C, TNFRSF11A, TNFRSF11B, TNFSF13B, TRAP, TREML2, TXNDC5, TYRO3, VCAN, VSIG2, XCL1

Column: supplementary_table_11_ddac275.xlsx-trans-Unnamed_1
Caption: eQTLs for at least one gene in their vicinity (±1 Mb), in any tissue (**Supplementary Material, Table S11**)  Click here for additional data file
Genes (53): ACE2, ADAMTS13, AMBP, AZU1, BMP6, CCDC80, CCL17, CCL2, CCL3, CD163, CD164, CDH5, CEACAM8, CHI3L1, CPA1, CPB1, CTRC, CTSZ, CXCL1, EPCAM, EPHB4, FGF21, GAL, GRN, HBEGF, ICAM2, IL17RA, IL18, IL27, KITLG, LGALS4, LILRA5, LPL, MEPE, MPO, PAPPA, PDCD1LG2, PIGR, PRELP, PRSS27, PRTN3, RETN, RNASE3, SELE, SELP, SUMF2, THPO, TNFRSF10C, TNFRSF14, TYMP, TYRO3, VSIG2, VWF

Column: ddac275.nxml--Protein
Caption: in frequency in one or both of our discovery cohorts by at least 2.25-fold (**Table 1**)  Novel and previously unreported pQTLs that have drifted up in frequency in MANOLIS and/or Pomak. The gnomAD-NFE MAF column contains the minor allele frequencies (MAF) of each variant in non-Finnish Europeans (NFE) from the Genome Aggregation Database (gnomAD). MAFs (gnomAD and 1000 Genomes) of all other detected variants are reported in Supplementary Material, Table S4. The most severe consequences were obtained using Ensembl’s variant effect predictor (VEP). An expanded table containing the genotype counts, Hardy–Weinberg equilibrium test P-values, and the full VEP results are in Supplementary Material, Tables S5A and B. Abbreviations: Chr, chromosome; Pos, position; HELIC, Hellenic isolated cohorts; MAF, minor allele frequency; NFE, non-Finnish EuropeansSUMF2CD1CENO2ITGB7ACP6APLP1CD93IGFBP7IL1RL2KYAT1MMP2PSGL1VSIG2
Genes (13): ACP6, APLP1, CD1C, CD93, ENO2, IGFBP7, IL36R, ITGB7, KYAT1, MMP2, SELPLG, SUMF2, VSIG2

Column: supplementary_table_2_ddac275.xlsx-Sheet1-Unnamed_2
Caption: We detect 301 independently associated pQTLs (P < 7.45 × 10−11) for 170 proteins (**Supplementary Material, Table S2**)  Click here for additional data file
Genes (183): ACE2, ACP5, ACP6, ADAMTS13, ADGRE2, AGER, AGRP, AMBP, ANGPTL1, ANGPTL7, ANPEP, APEX1, APLP1, AXL, AZU1, BLMH, BMP6, CA5A, CASP3, CBLIF, CCDC80, CCL15, CCL16, CCL17, CCL2, CCL24, CCL3, CD163, CD164, CD1C, CD2AP, CD4, CD93, CDH5, CDHR5, CEACAM8, CHI3L1, CHIT1, CHRDL2, CLEC5A, CLMP, CLSTN2, CLUL1, CNTN1, CPA1, CPB1, CSTB, CTRC, CTSD, CTSH, CTSO, CTSZ, CXCL1, CXCL16, DDC, DLK1, DPP7, ENO2, ENPP7, ENTPD5, EPCAM, EPHB4, F2R, FABP2, FAS, FCGR2B, FCRL1, FGF21, GAL, GDF2, GLO1, GRN, HAVCR1, HBEGF, HMOX1, HSPB1, HSPG2, ICAM2, IGFBP7, IGFBPL1, IL16, IL17D, IL17RA, IL18, IL1R1, IL1R2, IL1RN, IL27, IL2RA, IL33R, IL36R, IL4R, IL6R, ITGB7, KITLG, KLK10, KYAT1, LDLR, LGALS3, LGALS4, LGALS9, LILRA5, LPL, LRIG1, LRP11, LTBR, MARCO, MCFD2, MEP1B, MEPE, MERTK, METRNL, MMP12, MMP2, MMP3, MMP7, MPO, NECTIN2, NOMO1, NPTXR, OSCAR, PAPPA, PCSK9, PDCD1LG2, PDGFA, PECAM1, PGF, PI3, PIGR, PILRB, PLAU, PON3, PRELP, PRSS27, PRTN3, QDPR, RARRES2, RETN, RNASE3, ROR1, RTN4R, SDC4, SELE, SELP, SELPLG, SERPINA12, SERPINB6, SERPINB8, SERPINE1, SFTPD, SIGLEC7, SIRPA, SLAMF7, SORT1, SOST, SPON1, SPON2, SSC4D, SUMF2, TEK, TFPI, TFRC, THBD, THBS2, THOP1, THPO, TIMP4, TNFRSF10A, TNFRSF10B, TNFRSF10C, TNFRSF11A, TNFRSF11B, TNFRSF13B, TNFRSF14, TNFSF13B, TREML2, TXNDC5, TYMP, TYRO3, VCAN, VSIG2, VWF, XCL1

Column: supplementary_table_2_ddac275.xlsx-Sheet1-Unnamed_3
Caption: We detect 301 independently associated pQTLs (P < 7.45 × 10−11) for 170 proteins (**Supplementary Material, Table S2**)  Click here for additional data file
Genes (182): ACE2, ACP5, ACP6, ADAMTS13, ADGRE2, AGER, AGRP, AMBP, ANGPTL1, ANGPTL7, ANPEP, APEX1, APLP1, AXL, AZU1, BLMH, BMP6, CA5A, CASP3, CCDC80, CCL15, CCL16, CCL17, CCL2, CCL24, CCL3, CD163, CD164, CD1C, CD2AP, CD4, CD93, CDH5, CDHR5, CEACAM8, CHI3L1, CHIT1, CHRDL2, CLEC5A, CLMP, CLSTN2, CLUL1, CNTN1, CPA1, CPB1, CSTB, CTRC, CTSD, CTSH, CTSO, CTSZ, CXCL1, CXCL16, DDC, DLK1, DPP7, ENO2, ENPP7, ENTPD5, EPCAM, EPHB4, F2R, FABP2, FAS, FCGR2B, FCRL1, FGF21, GAL, GDF2, GLO1, GRN, HAVCR1, HBEGF, HMOX1, HSPB1, HSPG2, ICAM2, IGFBP7, IGFBPL1, IL16, IL17D, IL17RA, IL18, IL1R1, IL1R2, IL1RN, IL27, IL2RA, IL33R, IL36R, IL4R, IL6R, ITGB7, KITLG, KLK10, KYAT1, LDLR, LGALS3, LGALS4, LGALS9, LILRA5, LPL, LRIG1, LRP11, LTBR, MARCO, MCFD2, MEP1B, MEPE, MERTK, METRNL, MMP12, MMP2, MMP3, MMP7, MPO, NECTIN2, NOMO1, NPTXR, OSCAR, PAPPA, PCSK9, PDCD1LG2, PDGFA, PECAM1, PGF, PI3, PIGR, PILRB, PLAU, PON3, PRELP, PRSS27, PRTN3, QDPR, RARRES2, RETN, RNASE3, ROR1, RTN4R, SDC4, SELE, SELP, SELPLG, SERPINA12, SERPINB6, SERPINB8, SERPINE1, SFTPD, SIGLEC7, SIRPA, SLAMF7, SORT1, SOST, SPON1, SPON2, SSC4D, SUMF2, TEK, TFPI, TFRC, THBD, THBS2, THOP1, THPO, TIMP4, TNFRSF10A, TNFRSF10B, TNFRSF10C, TNFRSF11A, TNFRSF11B, TNFRSF13B, TNFRSF14, TNFSF13B, TREML2, TXNDC5, TYMP, TYRO3, VCAN, VSIG2, VWF, XCL1

Column: supplementary_table_2_ddac275.xlsx-Sheet1-Unnamed_31
Caption: We detect 301 independently associated pQTLs (P < 7.45 × 10−11) for 170 proteins (**Supplementary Material, Table S2**)  Click here for additional data file
Genes (169): ABO, ACKR1, ACKR2, ACP5, ACP6, ADAMTS13, ADGRE2, AGER, AGRP, AMBP, ANGPTL1, ANGPTL7, ANPEP, APEX1, APLP1, AXL, BLMH, CA5A, CASP3, CCL15, CCL16, CCL17, CCL24, CCL3, CD164, CD1C, CD2AP, CD4, CD93, CDH5, CDHR5, CFH, CHI3L1, CHIT1, CHRDL2, CLEC5A, CLMP, CLSTN2, CLUL1, CNTN1, CPA1, CSTB, CTRC, CTSD, CTSH, CTSO, CTSZ, CXCL1, CXCL16, DDC, DLK1, DPP7, EBI3, EGR2, ENO2, ENPP7, ENTPD5, F12, F2R, FABP2, FAS, FCGR2B, FCRL1, FGF21, FUT2, GCKR, GLO1, GNPTAB, GRN, HAVCR1, HSPB1, HSPG2, IGFBP7, IGFBPL1, IL16, IL17D, IL17RA, IL18, IL1R2, IL1RN, IL2RA, IL33R, IL36R, IL4R, IL6R, ITGB7, KLK10, KLKB1, KYAT1, LDLR, LGALS3, LGALS9, LILRA5, LPL, LRIG1, LRP11, LTBR, MARCO, MCFD2, MEP1B, MERTK, METRNL, MGAT5, MMP12, MMP2, MMP3, MMP7, NECTIN2, NLRC4, NOMO1, NPTXR, OSCAR, PCSK9, PDCD1LG2, PDGFA, PGF, PI3, PILRB, PLAUR, PON3, PRELP, PRG2, PRSS27, PRTN3, PSAP, QDPR, RARRES2, RETN, RNASE3, ROR1, RTN4R, SDC4, SELP, SELPLG, SERPINA12, SERPINB6, SERPINB8, SERPINE1, SFTPD, SIGLEC7, SIRPA, SLAMF7, SORT1, SPON1, SPON2, SSC4D, SUMF2, TEK, TFPI, TFRC, THBD, THBS2, THOP1, TIMP4, TKT, TNFRSF10A, TNFRSF10B, TNFRSF10C, TNFRSF11A, TNFRSF11B, TNFRSF14, TNFSF13B, TREML2, TXNDC5, TYMP, TYRO3, VCAN, VSIG2, XCL1

Column: supplementary_table_2_ddac275.xlsx-Sheet1-Unnamed_33
Caption: We detect 301 independently associated pQTLs (P < 7.45 × 10−11) for 170 proteins (**Supplementary Material, Table S2**)  Click here for additional data file
Genes (197): ABO, ACKR1, ACKR2, ACP5, ACP6, ADAMTS13, ADGRE2, AGER, AGRP, AMBP, ANGPTL1, ANGPTL7, ANPEP, APEX1, APLP1, ARL8A, ASGR1, ATP2C2, AXL, B4GALNT3, BLMH, CA5A, CASP3, CCL15, CCL16, CCL17, CCL24, CCL3, CCR9, CD164, CD1C, CD2AP, CD4, CD93, CDH5, CDHR5, CELSR2, CFH, CHI3L1, CHIT1, CHRDL2, CLEC5A, CLMP, CLSTN2, CLUL1, CMTM1, CNTN1, COL4A3, CPA1, CPN1, CSTB, CTRB2, CTRC, CTSD, CTSH, CTSO, CTSZ, CXCL1, CXCL16, DDC, DFFB, DLK1, DPP7, DRAM1, EBI3, ENO2, ENPP7, ENTPD5, F12, F2R, FABP2, FAS, FCGR2B, FCRL1, FGF21, FUT2, FUT6, GCKR, GLO1, GNPTAB, GRK5, GRK6, GRN, HAVCR1, HNF1A, HRG, HSPB1, HSPG2, IGF2R, IGFBP7, IGFBPL1, IL16, IL17D, IL17RA, IL18, IL1R2, IL1RN, IL2RA, IL33R, IL36R, IL4R, IL6R, ITGB7, JMJD1C, KLK10, KLKB1, KNG1, KYAT1, LDLR, LGALS3, LGALS9, LILRA5, LPL, LRIG1, LRP11, LTBR, MARCO, MCFD2, MEP1B, MERTK, METRNL, MGAT5, MMP12, MMP2, MMP3, MMP7, MRPL28, NECTIN2, NLRC4, NOMO1, NPTXR, OSCAR, PCSK9, PDCD1LG2, PDGFA, PGF, PI3, PILRB, PLAUR, PLCL2, PLTP, PON3, PRELP, PRG2, PRSS27, PRTN3, PSAP, QDPR, RARRES2, RETN, RNASE3, ROR1, RTN4R, RTN4RL2, SARM1, SDC4, SELP, SELPLG, SERPINA11, SERPINA12, SERPINB6, SERPINB8, SERPINE1, SFTPD, SIGLEC7, SIRPA, SLAMF7, SLC10A2, SORT1, SPDYC, SPON1, SPON2, SSC4D, SUMF2, SYN3, TEK, TFPI, TFRC, THBD, THBS2, THOP1, TIMP4, TKT, TNFRSF10A, TNFRSF10B, TNFRSF10C, TNFRSF11A, TNFRSF11B, TNFRSF14, TNFSF13B, TREML2, TXNDC5, TYMP, TYRO3, VCAN, VSIG2, XCL1

Column: supplementary_table_12_ddac275.xlsx-DrugBank-Unnamed_3
Caption: to OpenTargets. This was true for 70 proteins when queried against the DrugBank database (**Supplementary Material, Table S12**)  Click here for additional data file
Genes (64): ACE2, ANPEP, APEX1, APLP1, AXL, CA5A, CASP3, CCL2, CCL3, CD163, CD4, CDH5, CHIT1, CPA1, CPB1, CSTB, CTSD, CTSH, DDC, ENO2, EPCAM, EPHB4, FABP2, GLO1, HSPG2, IGFBP7, IL2RA, IL4R, IL6R, ITGB7, KYAT1, LGALS3, LPL, MARCO, MCFD2, MERTK, MMP12, MMP2, MMP3, MMP7, MPO, NOMO1, PAPPA, PCSK9, PGF, PRTN3, QDPR, RNASE3, SELE, SELP, SERPINB6, SIGLEC7, SLAMF7, SOST, SRC, TEK, TFPI, TNFRSF10B, TNFRSF11A, TNFSF13B, TYMP, TYRO3, VCAN, VWF

Column: supplementary_table_12_ddac275.xlsx-DrugBank-Unnamed_4
Caption: to OpenTargets. This was true for 70 proteins when queried against the DrugBank database (**Supplementary Material, Table S12**)  Click here for additional data file
Genes (77): ACE2, ANPEP, APEX1, APLP1, AXL, CA5A, CASP3, CCL2, CCL3, CD163, CD4, CDH5, CHIT1, CPA1, CPB1, CSTB, CTSD, CTSH, DDC, ENO2, EPCAM, EPHB4, F2R, FABP2, FCGR2B, GLO1, HMOX1, HSPB1, HSPG2, IGFBP7, IL1R1, IL1RN, IL2RA, IL4R, IL6R, ITGB7, KYAT1, LDLR, LGALS3, LGALS9, LPL, MARCO, MCFD2, MERTK, MMP12, MMP2, MMP3, MMP7, MPO, NOMO1, PAPPA, PCSK9, PGF, PLAU, PRTN3, QDPR, RNASE3, SELE, SELP, SERPINB6, SERPINE1, SFTPD, SIGLEC7, SLAMF7, SOST, SRC, TEK, TFPI, TFRC, THBD, TNFRSF10B, TNFRSF11A, TNFSF13B, TYMP, TYRO3, VCAN, VWF

Column: supplementary_table_12_ddac275.xlsx-OpenTargets-Unnamed_1
Caption: to OpenTargets. This was true for 70 proteins when queried against the DrugBank database (**Supplementary Material, Table S12**)  Click here for additional data file
Genes (39): ANPEP, AXL, CASP3, CCL2, CD4, DDC, EPCAM, EPHB4, F2R, GDF2, HBEGF, IL17RA, IL18, IL1R1, IL2RA, IL4R, IL6R, ITGB7, LTBR, MMP12, MMP2, MMP3, MMP7, PCSK9, PDCD1LG2, PGF, SELE, SELP, SERPINE1, SLAMF7, SOST, SRC, TEK, TFRC, TNFRSF10A, TNFRSF10B, TNFSF13B, TYMP, VWF

Column: supplementary_table_7_ddac275.xlsx-downloaded_sumstats-Unnamed_1
Caption: that are associated with at least one cardiometabolic trait (Supplementary Material, Table S6 and **S7**)  Click here for additional data file
Genes (151): ACE2, ACP6, ADAMTS13, ADGRE2, AGRP, AMBP, ANGPTL1, ANGPTL7, ANPEP, APEX1, AXL, AZU1, BMP6, CA5A, CASP3, CCDC80, CCL15, CCL16, CCL17, CCL2, CCL24, CCL3, CD163, CD164, CD1C, CD2AP, CD4, CDH5, CDHR5, CEACAM8, CHI3L1, CHIT1, CHRDL2, CLEC5A, CLMP, CLSTN2, CLUL1, CNTN1, CPA1, CPB1, CTRC, CTSD, CTSH, CTSZ, CXCL1, CXCL16, DDC, DLK1, DPP7, ENO2, ENPP7, ENTPD5, EPCAM, EPHB4, FABP2, FAS, FCRL1, FGF21, GAL, GLO1, GRN, HAVCR1, HBEGF, ICAM2, IGFBP7, IGFBPL1, IL16, IL17D, IL17RA, IL18, IL27, IL2RA, IL36R, IL4R, IL6R, ITGB7, KITLG, KLK10, LGALS3, LGALS4, LILRA5, LPL, LRIG1, LRP11, LTBR, MARCO, MCFD2, MEP1B, MEPE, MERTK, MMP12, MMP3, MMP7, MPO, NOMO1, NPTXR, PAPPA, PCSK9, PDCD1LG2, PGF, PI3, PIGR, PILRB, PON3, PRELP, PRSS27, PRTN3, QDPR, RARRES2, RETN, RNASE3, ROR1, RTN4R, SDC4, SELE, SELP, SELPLG, SERPINA12, SERPINB6, SERPINB8, SIGLEC7, SIRPA, SLAMF7, SORT1, SOST, SPON1, SPON2, SSC4D, SUMF2, TEK, TFPI, THOP1, THPO, TIMP4, TNFRSF10A, TNFRSF10B, TNFRSF10C, TNFRSF11A, TNFRSF11B, TNFRSF13B, TNFRSF14, TNFSF13B, TRAP, TREML2, TXNDC5, TYMP, TYRO3, VCAN, VSIG2, VWF, XCL1

Column: supplementary_table_7_ddac275.xlsx-phenoscanner_0_5-Unnamed_1
Caption: that are associated with at least one cardiometabolic trait (Supplementary Material, Table S6 and **S7**)  Click here for additional data file
Genes (167): ACE2, ACP6, ADAMTS13, ADGRE2, AGRP, AMBP, ANGPTL1, ANGPTL7, ANPEP, APEX1, APLP1, AXL, AZU1, BMP6, CA5A, CASP3, CCDC80, CCL15, CCL16, CCL17, CCL2, CCL24, CCL3, CD163, CD164, CD1C, CD2AP, CD4, CD93, CDH5, CDHR5, CEACAM8, CHI3L1, CHIT1, CHRDL2, CLEC5A, CLMP, CLSTN2, CLUL1, CNTN1, CPA1, CPB1, CSTB, CTRC, CTSD, CTSH, CTSO, CTSZ, CXCL1, CXCL16, DDC, DLK1, DPP7, ENO2, ENPP7, ENTPD5, EPCAM, EPHB4, FABP2, FAS, FCRL1, FGF21, GAL, GDF2, GHRL, GLO1, GP6, GRN, HAVCR1, HBEGF, HSPG2, ICAM2, IDUA, IGFBP7, IGFBPL1, IL16, IL17D, IL17RA, IL18, IL27, IL2RA, IL36R, IL4R, IL6R, ITGB7, KITLG, KLK10, KYAT1, LGALS3, LGALS4, LILRA5, LPL, LRIG1, LRP11, LTBR, MARCO, MCFD2, MEP1B, MEPE, MERTK, METRNL, MMP12, MMP2, MMP3, MMP7, MPO, NECTIN2, NOMO1, NPTXR, OLR1, PAPPA, PCSK9, PDCD1LG2, PECAM1, PGF, PI3, PIGR, PILRB, PON3, PRELP, PRSS27, PRTN3, RARRES2, RETN, RNASE3, ROR1, RTN4R, SDC4, SELE, SELP, SELPLG, SERPINA12, SERPINB6, SERPINB8, SIGLEC7, SIRPA, SLAMF7, SORT1, SPON1, SPON2, SRC, SSC4D, SUMF2, TEK, TFF3, TFPI, THBS2, THOP1, THPO, TIMP4, TNFRSF10A, TNFRSF10B, TNFRSF10C, TNFRSF11A, TNFRSF11B, TNFRSF13B, TNFRSF14, TNFSF13B, TRAP, TREML2, TXNDC5, TYMP, TYRO3, VCAN, VSIG2, VWF, XCL1

Column: supplementary_table_13_ddac275.xlsx-IMPC-Unnamed_1
Caption: were associated with 70 unique phenotypes, with a P-value smaller than 1 × 10−4 (**Supplementary Material, Table S13**)  Click here for additional data file
Genes (28): ANGPTL1, CLSTN2, CPA1, CSTB, CTRC, CTSH, CTSO, DDC, DLK1, GLO1, GP6, IGFBP7, IL27, IL2RA, IL6R, LGALS4, LRIG1, MARCO, PCSK9, PRELP, PRSS27, SDC4, SORT1, SRC, TEK, THPO, TIMP4, TXNDC5

Column: supplementary_table_13_ddac275.xlsx-OpenTargets-Unnamed_1
Caption: were associated with 70 unique phenotypes, with a P-value smaller than 1 × 10−4 (**Supplementary Material, Table S13**)  Click here for additional data file
Genes (134): ACE2, ADAMTS13, AGRP, AMBP, ANGPTL1, ANPEP, APEX1, APLP1, AXL, BMP6, CA5A, CASP3, CCDC80, CCL17, CCL2, CCL24, CCL3, CD163, CD2AP, CD4, CD93, CDH5, CHI3L1, CHIT1, CLEC5A, CLMP, CLSTN2, CNTN1, CSTB, CTRC, CTSD, CTSH, CTSO, CXCL16, DDC, DLK1, ENO2, ENPP7, ENTPD5, EPCAM, EPHB4, FABP2, FAS, FGF21, GAL, GDF2, GHRL, GLO1, GRN, HAVCR1, HBEGF, HSPG2, ICAM2, IDUA, IGFBP7, IL16, IL17RA, IL18, IL27, IL2RA, IL36R, IL4R, IL6R, ITGB7, KITLG, KYAT1, LGALS3, LGALS4, LPL, LRIG1, LTBR, MARCO, MCFD2, MEP1B, MEPE, MERTK, METRNL, MMP12, MMP2, MMP3, MMP7, MPO, NECTIN2, NPTXR, OLR1, PAPPA, PCSK9, PDCD1LG2, PECAM1, PGF, PIGR, PILRB, PON3, PRELP, PRSS27, PRTN3, QDPR, RARRES2, RETN, ROR1, RTN4R, SDC4, SELE, SELP, SELPLG, SERPINA12, SIRPA, SLAMF7, SORT1, SOST, SPON1, SPON2, SRC, TEK, TFF3, TFPI, THBS2, THPO, TIMP4, TNFRSF10A, TNFRSF10B, TNFRSF10C, TNFRSF11A, TNFRSF11B, TNFRSF13B, TNFRSF14, TNFSF13B, TRAP, TXNDC5, TYMP, TYRO3, VCAN, VWF, XCL1
